Paper: PMC11427505
Gene lists read by software from the paper's tables and supplementary files (Rummagene). Names were converted to human gene symbols, whatever the organism studied; row order is not kept.

Column: 408_2024_743_MOESM1_ESM.pdf-96-Unnamed_0
Genes (39): ALAS2, ANXA1, ATP6V0C, BCL2A1, CCR1, CGAS, FCGR1A, GBP5, GMPR, H2AC8, H4C5, HLA-DRA, IDO1, IFI27, IFI30, IFIT1, IFIT3, IFITM1, IFITM3, ISG15, LY96, MSRB2, NPRL3, NUDT1, OASL, PRDX2, PSMB8, RELB, RIPK2, S100A12, S100A8, S100A9, SERPINA1, SERPING1, TCL1A, TXN, TYROBP, UBA52, UBE2L3

Column: 408_2024_743_MOESM1_ESM.pdf-96-Unnamed_1
Genes (38): AGER, BCL2, CARD11, CCR7, CEACAM3, CIITA, CTLA4, CTPS1, DDIT4, DNMT3A, ELAVL1, FCRL2, FES, GHDC, ICOS, ID1, IKBKE, IL27RA, IRF3, IRF4, ITPR3, KMT2A, LAT, MAP4K2, MTOR, NEO1, NIBAN3, NLRP1, NOD2, PLCG1, RRAS2, SIGIRR, STAT6, TELO2, TLR9, TRAF1, TYK2, ZAP70

Column: 408_2024_743_MOESM1_ESM.pdf-97-HLA-DPA1
Genes (42): AP2M1, ATF2, CCL4, CCL5, CD14, CD46, CD52, CLEC4E, CTSA, CTSC, CXCL1, CXCL5, FPR1, GBP2, GRB2, GSTP1, H2AC6, H2BC12, H2BC5, H4C8, HIF1A, HLA-DMB, HLA-DPB1, IFNAR1, IFNGR1, IRF2, LYN, MYD88, NFE2L2, NRBF2, PLAUR, PLD3, PLEKHB2, PSMB9, RELA, RSAD2, STAT1, TANK, TBK1, TNFSF10, TNFSF13B, YY1

Column: 408_2024_743_MOESM1_ESM.pdf-97-TRIM35
Genes (45): ACIN1, ARHGEF1, ATM, CD27, CD40LG, CD96, CREBBP, CSF3R, CTNND1, DNMT1, GATA3, GRK6, HERC6, IKBKB, IKBKG, IL21R, IL4R, IL6ST, IMPDH1, ITGAX, ITK, JAK3, MAP3K14, MDM2, MPZL1, MYC, NFATC2, NFE2L1, PANX1, POU2F2, PRKCQ, PTGER4, RNF126, S1PR4, SMAD3, SOCS5, STING1, TAB1, TNFRSF14, TNFRSF1B, TRAT1, TRIM14, TRIM26, TSC2, VAMP2

Column: 408_2024_743_MOESM1_ESM.pdf-98-CYBB
Genes (31): AHR, AQP9, CD163, CD55, CD81, CD86, CDC42, CFP, CSF2RA, DTX3L, DYNLL2, H3C10, IL2RG, LRR1, MAP2K1, MAPK14, MCL1, NFKBIA, NPTN, PLAAT4, PSMB10, RHOA, SGK1, SLC7A5, SP3, SPI1, STK26, SYK, TRIM21, UBE2S, XRCC6

Column: 408_2024_743_MOESM1_ESM.pdf-98-ITGAL
Genes (9): EP300, MAPK7, MTMR3, NPRL2, PIK3CD, SMARCA4, SMN1, TCIRG1, TNF
